Source: Rummagene, which extracts columns of genes from supplementary tables. Genes are given as human symbols even where the study used another organism, and not in the table's order.

Genes (82): ABCC1, ACTRT2, AEN, AHRR, AMN1, ATP11A, BANP, BRD9, CA5A, CD53, CEP72, CETP, CFAP46, COL5A1, DSCAML1, ECM1, EEF1AKMT3, EVI2A, EVI2B, EXOC3, FCN1, FCN2, FOXF1, GALM, GALNT18, GIMAP4, GIMAP6, GPCPD1, GRIN2A, H1-1, H3-5, HECW2, HERPUD1, HNRNPA2B1, HNRNPLL, IFNAR2, IL10, IL10RA, IL10RB, INPP5D, INSR, JPH3, KIT, LCN1, LCP1, MAP1LC3B, MCF2L, MYH9, NF1, NFE2L3, NKD2, OBP2A, OLFM1, PAEP, PDCD6, PIK3CD, PIP4K2A, PLEKHG4B, PPP1R26, PRDM16, PTK2B, RHOH, RPRD2, RXRA, SDHA, SLC6A18, SLC6A19, SLC7A5, SLC9A3, SORCS2, SRSF7, ST3GAL1, STK17B, TARS2, TERT, TGFBR2, TNFSF10, TPPP, TRIP13, WDR5, ZDHHC11, ZNF428
Column: oncotarget-07-55026.nxml--Gene
Caption: IL10 (Interleukin-10) gene and genes encoding its receptors IL10RA, IL10RB and IL10RB-AS1 at chromosomes 1q3**2**  Protein-coding genes affected by significant CN gains and lossesPIK3CD-AS1PIK3CD-AS2PIK3CDCD53RPRD2TARS2ECM1IL10HNRNPLLGALMSRSF7STK17BHECW2INPP5DTGFBR2TNFSF10RHOHKITHIST1NFE2L3HNRNPA2B1GIMAP4GIMAP6PTK2BST3GAL1PIP4K2AIL10RAAMN1H3F3CMETTL21BLCP1AENABCC1SLC12ABHERPUD1CETPNF1EVI2AEVI2BINSRZNF428GPCPD1NFATCIFNAR2IL10RBIL10RB-AS1MYH9ACTRT2PRDM16SORCS2SDHAPDCD6AHRREXOC3CEP72SLC9A3TPPPZDHHC11TRIP13BRD9NKD2SLC6A18SLC6A19SLC1247TERTPLEKHG4BADAM3AADAM5COL5A1WDR5RXRAFCN1FCN2OLFM1PAEPOBP2APPP1R26LCN1CFAP46GALNT18DSCAML1ATP11AMCF2L-AS1MCF2LGRIN2ACA5ASLC7A5BANPJPH3MAP1LC3BFENDRRFOXF1FOXC2-AS1

Paper: PMC5342399
